Paper: PMC12258538
Gene lists read by software from the paper's tables and supplementary files (Rummagene). Names were converted to human gene symbols, whatever the organism studied; row order is not kept.

Column: PHP-101-1211.nxml-TABLE_1-Gene_symbol
Genes (29): ADAM10, ADAM9, B4GALT1, CA12, CD63, CRIM1, CXADR, DEGS1, EHD2, F3, FAT1, GPRC5A, GRAMD1A, HEG1, HSPA5, IL6ST, ITGA5, ITGB5, LRP1, MESD, MYADM, P4HB, RTN4, SERPINE1, SLC38A2, TFRC, TGFBI, TNFRSF1A, WNT5A

Column: PHP-101-1211-s002.xlsx-Supplementary_data_1-Gene_Symbol
Genes (273): ACTB, ACTG1, ACTN1, ACTN4, ACTR2, ACTR3, ADAM10, ADAM9, ADAMTS1, ADGRG6, AGRN, AHNAK, AIMP1, ANXA1, ANXA2, ANXA5, AP2A1, AP2M1, APLP2, APP, ARHGDIA, ARHGEF26, ARPC2, ATG9B, ATP2A2, ATP2B4, B4GALT1, BASP1, BCL9L, BDNF, BIRC6, BMP8A, BRD7, CA12, CALM1, CALM2, CALM3, CALR, CANX, CAP1, CAV2, CAVIN1, CCN2, CCN4, CCND1, CD226, CD27, CD44, CD63, CDC37, CDC50A, CDH11, CDIP1, CDK4, CFAP44, CHMP4B, CLCN2, CLIC4, COL1A1, COL1A2, COL3A1, COL5A1, COPG2, CORO1C, CRIM1, CSNK1D, CXADR, CXCL16, DAB2, DBN1, DDR2, DDX3X, DEGS1, DENND1A, DNAJA1, DPYSL3, DYNC1H1, DZIP1, EFEMP1, EFNB2, EGR1, EHD2, EIF5A, EMP1, ERRFI1, EZR, F3, FAM3C, FAS, FAT1, FBN1, FERMT1, FERMT2, FERMT3, FGF14, FGF7, FLNA, FLRT2, FMNL1, FSCN1, FSTL1, GALNT11, GAS1, GAS6, GCLM, GLG1, GNAS, GNB2, GNGT1, GPI, GPRC5A, GRAMD1A, GRIP2, HDAC2, HDGF, HDGFL3, HEG1, HLA-C, HMGA1, HMGB1, HNRNPA3, HNRNPAB, HOXD3, HPCA, HSP90AA1, HSP90AB1, HSPA5, HSPA8, HSPB1, HSPG2, ID1, IFT22, IFT54, IGF2R, IGFBP4, IGFBP5, IL1R1, IL6ST, IQGAP1, ITGA5, ITGA6, ITGAV, ITGB1, ITGB5, KCNC4, KHDRBS1, KRT19, KRT8, LAMA4, LAMC1, LIMA1, LMNA, LOX, LRP1, LRP8, MACF1, MAP4, MAP4K4, MED1, MESD, MMP14, MPZL1, MSN, MT-ND2, MT-ND5, MTDH, MYADM, MYH9, MYO10, MYO1B, MYO1C, NAMPT, NAV1, NCOR2, NDEL1, NDRG1, NEDD4, NIBAN2, NOTCH2, NPY4R2, NUBP1, NUCLEOLIN, P4HB, PABPC1, PAPPA, PDE4D, PDIA3, PFDN5, PFN1, PIAS3, PICALM, PKD1L1, PKD1L3, PLEC, PLEKHG6, PLG, PLXNB2, POFUT1, POSTN, PPIA, PPP1CA, PRKACA, PRKAR1A, PRNP, PSEN1, PTPN11, PTPN14, PTPRF, PXDN, PYCARD, RAB23, RAB6A, RAC1, RAN, RARA, RELA, RHOB, RIPOR2, RTN4, SDC4, SEMA3C, SEPTIN10, SEPTIN4, SEPTIN9, SERPINE1, SLC16A3, SLC1A7, SLC29A4, SLC30A1, SLC38A1, SLC38A2, SLC46A1, SLC7A5, SPACA6, SPAG4, SPTBN1, SRGAP2, SRPX2, SRSF10, SSTR1, STAT6, STUB1, SVEP1, SYTL4, SZT2, TBC1D23, TBL1X, TCTN1, TFRC, TGFBI, TGFBR2, TIMP1, TIMP3, TLE5, TLN1, TMEM198, TMSB4X, TNFRSF1A, TPM1, TRIM44, TRPA1, TUBB, TWF2, TWSG1, TXNRD2, USP34, USP9X, VCAN, VEGFA, VIM, WNT5A, YWHAG, ZYX

Column: PHP-101-1211-s001.xlsx-Sheet1-Gene_Symbol
Genes (125): ABCB6, ADAM10, ADAM9, AGTRAP, ALPL, ANO10, ANTXR2, APOB, ARL6IP5, ATP11B, ATP2C1, ATP6V1A, ATP6V1E1, ATRAID, B4GALT1, CA12, CACNA2D1, CAT, CAV1, CD63, CDIPT, CLCN5, CLPTM1, CLSTN1, COL6A1, COL6A2, COL6A3, COMT, CRIM1, CTSB, CTSL, CTSZ, CXADR, CYBA, DEGS1, DNAJB4, DNAJC1, EGFR, EHD2, F3, FAT1, FN1, GAA, GGT7, GJA1, GJA8, GLIPR1, GM2A, GOLM1, GPRC5A, GRAMD1A, HAS1, HEG1, HMOX1, HMOX2, HSP90B1, HSPA5, IL6ST, ITGA5, ITGB5, ITPRIP, JUP, LAMP2, LAMTOR1, LAMTOR2, LDLR, LPCAT1, LRP1, LRP10, LRPAP1, LRRC8C, LRRN4, LYSMD3, M6PR, MESD, MGRN1, MGST1, MOSPD2, MYADM, OSMR, P4HB, PDIA6, PLAUR, PLIN2, PON2, PTGS2, PTPN2, RAB18, RAB3B, RAB4A, RAB4B, RER1, RTN4, SAMD8, SCARB1, SCARB2, SCFD2, SERPINE1, SIGMAR1, SLC12A9, SLC15A4, SLC1A1, SLC20A1, SLC38A2, SLC39A14, SLC75A1, SPARC, STIM1, TCAF2, TCIRG1, TF, TFRC, TGFBI, THBS1, TMX3, TNFRSF10A, TNFRSF10D, TNFRSF1A, TXNDC15, VAMP7, VCAM1, VLDLR, VMP1, WLS, WNT5A
